Paper: PMC7522123
Gene lists read by software from the paper's tables and supplementary files (Rummagene). Names were converted to human gene symbols, whatever the organism studied; row order is not kept.

Column: mmc2.xlsx-DE_proteins_dc-Table_S1_Proteins_differentially_expressed_in_the_OFBs_and_found_in_the_OFB_transcriptomics_dataset_See_also_Figure_5
Caption: hydrogen atom from carbon 1 to carbon 2 in an intramolecular oxidation-reduction reaction (see **Table S1**)  Table S1. Proteins Differentially Expressed in the OFBs and Found in the OFB Transcriptomics Dataset, See also Figure 5DE proteins in italics are discussed in the text and only found in the proteomics dataset. Proteins in bold are discussed in the text. Fold-changes are shown
Genes (101): POLDIP3 PKM PHYHIP PCBP1 CPNE6 KANK3 CTTNBP2 RANGAP1 GJA1 DMTN SLC25A18 GNB1 DYNC1I1 UCHL1 CFL2 CSDC2 ACLY GRIN2B GNG3 HSPA5 SRSF6 PHLDB1 SULT4A1 PRRT3 HNRNPUL1 SIK3 TALDO1 MYEF2 NAV1 ATP5MF ABHD10 PITPNM1 MOCS3 WDR1 CAMK2A CCDC124 EPDR1 MACROH2A1 UBA2 PIP4K2A STIP1 MAPRE2 AFG3L2 NEO1 EDF1 ZC3H4 SRSF5 CTCF QDPR LAMTOR2 ATP6V0A1 TPI1 ADD2 ENO1 CADM3 THEM6 CIC SLC6A11 MTPN CYCS TUBB3 NDUFB10 ABLIM3 PTMS AKT1S1 PTK2B TIAM2 ATP2A2 CLASP2 AGAP2 H1-10 INPP5J DYNC1H1 COX6C NPTN CYFIP2 UBA1 CTSD STXBP1 GPSM1 UQCRC2 APOE RPL10A FABP7 GRHPR MAGI1 GRIN1 TRIM9 DCTN6 ARMC6 SYP ATP1A3 MTOR MAP2K1 ENO2 THY1 ATP5IF1 STRAP BAIAP2 ARPC1A ST13
